Paper: PMC13577072
Gene lists read by software from the paper's tables and supplementary files (Rummagene). Names were converted to human gene symbols, whatever the organism studied; row order is not kept.

Column: jm-2411018-Supplementary-Table-S2.pdf-0-Gene
Genes (40): HLA-B, ATF4, PCNA, EIF4EBP1, GADD45B, CEBPB, SESN2, EIF4B, RIN1, HLA-E, PKMYT1, JUNB, DFFA, SHC1, ENDOG, HSPA8, ARF6, ARPC5L, SERPINE1, CRTC2, ARPC1A, CCNB1, HDAC1, JUND, BAK1, SRF, GNG10, CCND3, SPHK1, MAP2K3, NFKB2, RELA, GADD45A, RRAS, MMP3, PPP2R5B, EPHA2, SQSTM1, CDKN2A, HLA-C

Column: jm-2411018-Supplementary-Table-S2.pdf-1-Gene
Genes (8): YWHAZ, ZYX, YWHAQ, TUBA1A, VASP, TP53I3, STMN1, VDAC3
